Paper: PMC6397842
Source: Rummagene, which extracts columns of genes from supplementary tables. Genes are given as human symbols even where the study used another organism, and not in the table's order.

Column: fendo-10-00070.nxml--Gene
Caption: list of genetic causes of OI and monogenic primary osteoporosis comprises altogether 19 genes (**Table 1**)  Different molecular mechanisms and genes underlying osteogenesis imperfectaCOL1A1COL1A2CRTAPPPIBP3H1FKBP10PLOD2SERPINH1BMP1SPARCSERPINF1IFITM5PLS3TMEM38BWNT1SP7CREB3L1MBTPS2TENT5A (also known as FAM46A)
Genes (18): COL1A2, SPARC, P3H1, PPIB, CREB3L1, SP7, COL1A1, WNT1, TMEM38B, BMP1, PLOD2, SERPINH1, SERPINF1, IFITM5, MBTPS2, CRTAP, PLS3, FKBP10
